Paper: PMC12651918
Source: Rummagene, which extracts columns of genes from supplementary tables. Genes are given as human symbols even where the study used another organism, and not in the table's order.

Column: cancers-17-03672.nxml-Table_1-Main_Target
Genes (13): ANGPTL4, CD274, CPT1A, DDR2, MAGI2, MMP2, PIK3CA, PITX1, PTEN, RIPK2, SLC2A1, STAT3, TNFRSF10B
